Paper: PMC6329125
Source: Rummagene, which extracts columns of genes from supplementary tables. Genes are given as human symbols even where the study used another organism, and not in the table's order.

Column: 12920_2019_Article_473.nxml--UP
Caption: in NH group. Numbers of undetected genes in all four specimens were 11,719 and 13,7**2**  Top 10 statistically significant DEGsGeneCCT7TMEM222HMGCLPKMSSBP4THNSL2HPS3BRIX1UAP1FBXL5
Genes (10): CUEDC2 DTNB GGA2 GPAT4 PPP1R16A RAB11A RALGDS SCOC SHB TFG

Column: 12920_2019_Article_473.nxml--Unnamed_3
Caption: in NH group. Numbers of undetected genes in all four specimens were 11,719 and 13,7**2**  Top 10 statistically significant DEGsGeneCCT7TMEM222HMGCLPKMSSBP4THNSL2HPS3BRIX1UAP1FBXL5
Genes (10): BRIX1 CCT7 FBXL5 HMGCL HPS3 PKM SSBP4 THNSL2 TMEM222 UAP1
